Gene lists read by software from the paper's tables and supplementary files (Rummagene). Names were converted to human gene symbols, whatever the organism studied; row order is not kept.

Genes (6): GPANK1, CLIC1, BAG6, MSH5, C6orf47, PRB3
Column: polymers-17-03315.nxml-Table_1-Trial

Paper: PMC12737034
